Paper: PMC8168683
Source: Rummagene, which extracts columns of genes from supplementary tables. Genes are given as human symbols even where the study used another organism, and not in the table's order.

Column: v1.xml-Table_1-Protein_Symbol
Genes (56): A1BG ACTB ACTC1 ACTN1 ACTN4 ALB APOA1 ASPN BGLAP BGN BMPER C4A CFL1 CKAP4 CP CYBB DCN EEF1G ENO1 FGB GC HBB HBD HBG2 HNRNPK HNRNPU HSPA1A HSPB1 HSPG2 LAP3 LMNA LTF LUM MATR3 MFGE8 MPO MRC2 ORM1 ORM2 PABPC1 PAFAH1B2 PARK7 PGK1 POSTN RAB10 RNH1 SERPINA1 SERPINA3 SLC4A1 SPTBN1 TF TLN2 TPI1 TTR TUBB6 VCL
